Gene lists read by software from the paper's tables and supplementary files (Rummagene). Names were converted to human gene symbols, whatever the organism studied; row order is not kept.

Genes (1587): ZNHIT3, LBR, TRA2B, LMNA, EIF3B, TRA2A, PRPS1, PDLIM7, GDI2, ACTL6A, SUPT16H, TP53BP1, HNRNPR, EXOSC7, HNRNPM, LARP4, DIP2A, ABCF1, CEP70, GLMN, METTL15, HTATSF1, MASTL, HMGN3, HMGN4, ERH, NLRP2, ZNF32, SEH1L, PAN3, SF3B5, SUGT1, SMC1A, GEMIN5, MYCBP, TJP2, MYO1B, PRPS2, GNL2, GET4, HJURP, MARK2, UBL7, ANXA2, RNF20, LMAN1, THEM6, MAGED4, SNAP29, RPS3A, SUZ12, CNOT2, TBCB, MED31, EIF3H, SHMT2, LIG4, HEXIM1, TMED10, VPS72, TENT4B, WASHC4, PSMG1, CUX1, HDAC1, WARS1, RPS11, KRT6B, RBM14, ASCC1, PRDX1, PDPR, KANK3, KARS1, COMT, KRT9, ENAH, MINDY1, SBF1, ENO1, AGAP3, PRKAR2A, SALL1, STRAP, SRRM1, RPS19, TRIP6, EIF2B3, RPS21, LRRC41, PPP1CA, SLAIN1, AIP, MAP3K1, NID2, ERCC6L, BAG4, HDHD5, SETDB1, HBS1L, HMGA1, HDLBP, RPL19, GTF2I, GOLGA3, CCT8, EGFL7, CNOT12, PDCD11, DLAT, ARHGEF1, PKP1, FAM120A, TARS3, CENPV, PAICS, RSL1D1, SNRPF, CLCC1, NIPSNAP3A, TMSB10, CALML5, ATXN2L, RIPK1, CARM1, ZGPAT, RPL3, SRSF9, AKAP11, FOXK1, RRP12, LAGE3, MCM3AP, JCHAIN, ABI2, CLTB, SSR4, PDIA3, LTBP1, GYS2, RBM45, SUPT5H, HSPD1, MTREX, NCAPH, ELOC, CHCHD3, OTUD5, PCNA, DICER1, TET2, RPL10A, SSB, CENPF, DDX21, PRPF3, POF1B, PNISR, ZNF326, RPL5, HEY1, ATP6V1A, RBM7, RPL23, MOGS, CEP85, ARV1, LMNB1, NDRG1, PIP4K2A, NME2, PRKCI, COPS3, H1-10, RPL4, SNRPE, RPAP1, ANAPC1, COX17, RTCB, ACTG1, IGBP1, SLC25A11, PSMD6, GTPBP1, TF, APOA1, SRSF4, CWC15, HDAC2, C1QBP, BUB3, PSME3, CDK5RAP1, RPL26, ECI2, NHLRC2, CDK12, KANSL2, BAZ1B, CCAR1, MOB1B, HNRNPA3, CSNK1A1, CPSF6, MAIP1, PHC1, GCC2, RAD21, PLEC, PHKA1, EIF2S2, THOP1, SMARCA4, PPAN-P2RY11, CAP1, RPL32, CAT, GLOD4, RPL37A, YWHAE, HCFC1, DHX9, MCM7, CSE1L, DDX6, TMEM205, SAV1, RFC5, PSMA1, BRCA2, SALL3, NCLN, YTHDF3, ORMDL1, ZC3H14, HSPE1, PRRC2B, EEF2, RBBP4, SARS2, SART3, XIAP, SBNO1, PBRM1, LRRC40, CERS2, GCN1, HMGA2, GXYLT1, NFXL1, SLC25A3, DPP10, DSG1, RPL9, RRP8, WDR77, ARHGAP21, IVNS1ABP, UBR4, EPRS1, TPX2, COPA, POLR1B, DYNC1I2, H2BC12, ATAD5, ANKRD17, NEURL4, ZKSCAN1, RANBP9, IPO5, RPL21, YEATS2, PLEKHG2, MRPL46, FLG2, PLRG1, DMAP1, KTN1, BCORL1, DIDO1, MDN1, ERLEC1, ZFP64, NOP56, SNRPD2, DNA2, BUB1, SPNS1, ZC3HAV1L, CTNNA1, GATAD2B, SRSF1, SALL2, PARP1, DDRGK1, TUBB2A, SACS, MTHFD1L, NOC3L, RPL23A, SNRPN, DOCK7, RPS15A, RDH11, MPHOSPH6, IQSEC1, SNRPD3, HMGN1, PCCB, TTI1, CDK8, TP53, TUBGCP3, PRKDC, RPL13A, DYNC1LI1, ILF3, HUWE1, KNG1, CAMSAP3, DDX17, HSPA4L, SEC62, TAF8, GCDH, STRN3, WTAP, WDR6, UBE2V2, ANAPC10, FUZ, POLR1A, RBBP5, USP15, TKT, EIF2S3, XRCC6, UBA52, CHD7, GBF1, KMT2D, OSBPL8, IRS2, DNAJC10, POP7, YWHAQ, ARID2, VPS16, TECR, SEC16A, TRIM65, TLE1, UQCRH, OS9, KNTC1, RPS24, RIF1, ACACA, KRT14, CMAS, MIDEAS, CEP350, DHCR7, ZNF521, NCAPG, AIMP1, AGO1, BACC1, EXOSC9, ZC3H18, EXOSC3, ELMO2, DDX56, KDM6A, MEN1, PSMD11, HNRNPDL, TAF10, CBX1, ATP5F1C, CLPB, SESN1, UPF3B, GEMIN8, KIF11, ALDOA, SETD1A, NTMT1, MYL6B, TXN, SERPINH1, SNRPB2, HOOK1, HMGN2, MYL12A, ZYX, ECH1, NUP107, MRPS7, PLOD2, RPL7A, KIF22, UHRF1, NXF1, RFLNB, TRMT6, CCT3, ZW10, E2F7, POLR2B, MAGED1, STK38L, PFDN1, YY1, SLAIN2, DIABLO, DMKN, MTMR1, LNX2, ROCK1, TK1, NPM1, THOC2, RPL6, RPL18, CDK5RAP2, ARID1B, ASCC3, FGB, SLC3A2, FLNC, KRT13, RPF2, PRKAR1A, CPSF2, PRDX4, CCT4, RPAP2, PPP1R10, POLR2C, HNRNPAB, RPS13, DTNA, IRS4, HSPH1, HAX1, IGLL5, BPTF, SVIL, DDX54, QPCTL, ESYT1, H1-0, NME4, TUBB6, TPM4, ZBTB21, RAE1, COPE, RCC2, PNN, MAP1S, KDM6B, DKC1, MPDU1, YWHAG, RBM4B, SSRP1, ACTB, NUP160, RBM17, ALB, NUMA1, NIPBL, ZNF644, MAT2A, FTSJ3, CDC45, KPNA3, TP53RK, PPA1, RAB11FIP5, GART, RPS28, STK38, IARS1, PFKL, PARPBP, WDR33, RBMX, RAB11A, CAPZA1, TASOR2, ZNF445, MDH1, PSMC6, CDC20, MARCKSL1, TAF1, ZNF22, HNRNPUL1, NONO, HNRNPU, RAB34, RPS23, CSTF2, KDM3A, PSMB7, E2F6, EPPK1, HADHB, PNPO, KMT2C, GOLIM4, SNRPA1, POU2F1, NDUFS3, ALDH18A1, MRPL4, NOM1, SRP14, POLDIP3, ZC3HC1, ZC3H11A, ISYNA1, NKRF, TMEM109, CEP85L, PRPSAP2, BCAT1, TMEM43, AURKB, ZIC2, BCAP31, KRT10, ZNF280C, TARS2, MLST8, MTA1, MYO9A, PHF10, IQGAP3, PUM1, HSPBP1, COPRS, NOLC1, FASN, PTBP3, SP2, RMP64, RNF2, DCTN2, SMARCC2, KIFC1, FLII, HEATR5B, CMBL, ZNF207, MAPK6, PFDN2, CDC40, HNRNPH1, YTHDC1, MYH10, CCT6A, GYS1, METTL2B, YBX3, COLGALT1, PCGF6, SLC7A5, EIF3L, CDC37, METTL25B, DDB1, DUS2, KRT1, DCD, ABCD3, PRMT1, KRT16, USP9X, CPT1A, VARS1, RPL36, RPL12, EPB41L2, ZC3H4, IFT74, PBK, DYNLT1, PPP2R1A, KCMF1, ENTR1, MAP7D1, PRPF31, DACH1, ECT2, RANBP10, PDK3, H2AC20, DBI, CEP112, CTU1, YWHAZ, COL18A1, KIF23, NOL6, CCNT2, MTCL2, CDK4, PRRC2A, NCBP2, SMARCE1, YBX1, PSPC1, GLYR1, PFDN4, TOP2A, BBS7, SNRNP40, BCLAF1, DNAJB6, SPIN2A, SMU1, MRPS14, AGPS, EEF1G, PDCD6IP, TRRAP, DAZAP1, P4HB, PISD, GEMIN4, RPL8, EIF3I, MOV10, SPRR1B, OBI1, ACIN1, PABPC1, TCOF1, IGF2BP2, RUVBL2, ZDBF2, BCAS2, PHB1, ADAR, MYBBP1A, WDCP, POLR2L, BOP1, SNRPD1, UBQLN1, APPL1, PSMC3, BAG6, FOXP1, NIPSNAP1, USP4, KPNB1, ZNF664, ELAVL1, H3C15, SEC61B, SMARCA5, TUBB4A, CHERP, RPN1, RPS14, ESYT2, RPS27A, SP3, ARHGEF12, LSM12, ZBTB39, DUS4L-BCAP29, RPL22, CCDC12, KRT17, WDR5, USP47, CST4, CBR1, HNRNPD, RMND5A, DPY30, C12orf43, ATAD2, PUS1, SCO1, TBC1D10B, RDH14, AARS2, EYA3, GPHN, DNTTIP2, DDX3X, LCK, EIF2S1, LARS1, EIF3M, CBX5, SMARCC1, DPF2, PRPF6, PRKAA2, RADIL, UBE2O, PARK7, HNRNPA0, CGA, AIFM1, G6PD, TRAFD1, TOP1, RETREG3, CCDC88A, EEF1A1, H2BC17, MKI67, LIMA1, CAP2, GEMIN6, HNRNPL, SATB2, RPL29, TUBA4A, CTPS1, NDUFS8, RBM28, DNAJC13, INF2, EIF4EBP1, C1orf35, NOP2, DUS3L, NHP2, H1-3, RPLP0, LRRFIP1, NOC4L, ZNF512, HECTD1, H1-2, ACLY, VIM, PCBP3, SAFB, NFRKB, EIF3G, ZNF460, LRCH3, NDUFS1, MAPK1IP1L, PLK1, SDHA, DNAJB1, MYO1C, WDR35, CAAP1, TBK1, WDR59, RPL15, ACTR8, RAVER1, ZBTB24, HSD17B10, ACTR5, SLMAP, CKAP5, PRKAR1B, FGG, RPL26L1, SCAMP3, TOE1, CLNS1A, PPP1R12A, KHDRBS1, USO1, SNW1, RAD50, YIPF5, RPS3, HRNR, CACTIN, PRP4K, TLE3, RPL10, RPL22L1, RPL14, MPHOSPH10, TCF25, NOP14, SF3B1, IGF2BP3, SART1, NUCKS1, MRPS22, CKAP4, WDR1, UBE2A, EHMT1, DMBT1, KRT4, EXOSC6, DDX39B, PHIP, SNRNP70, FUS, HP1BP3, OAT, PCDH17, SNRPC, APIP, SSBP1, YTHDC2, HACD3, SERBP1, JMY, FUBP3, ZNF592, TUBA1B, SENP3, VCP, SRPRB, ALG13, MCC, NAA10, PHF5A, KAT5, H2AZ1, CBX3, CCDC50, NFX1, RBM4, MYCBP2, TFB1M, EEF1D, SF3A1, ADNP, SYNCRIP, LDHB, SAFB2, ARL14EP, RPS9, LAMC1, PSIP1, ATG2A, MAGED2, RPS7, RUVBL1, SPTBN2, NAP1L1, DBNL, SMN2, EIF5B, TRIP12, SMC3, CFL1, MFAP1, RAI14, EXOC4, ESF1, MRPS35, CAPZB, GTF3C4, METTL8, ABLIM1, SPTBN1, TMPO, RBX1, ACTA1, SPESP1, PPM1G, PDHA1, SPTAN1, FLNA, WIPF2, ARHGEF7, MACF1, PUM2, C3, RBM34, EIF3F, EXOSC1, RPS12, ECHDC1, RBM25, TAF6L, DLST, NUDC, SPEN, MIA3, YEATS4, HSPA1B, GNL3, ELP2, PURB, COX4I1, THTPA, ZKSCAN8, DGCR8, RIOK1, LUC7L, PFAS, MSRB3, PRDX6, H1-4, ERVK3-1, RPL13, QPCT, CTNND1, IRAK1, COPB2, LAMTOR5, ACSL3, TARDBP, EXOSC10, MICU2, CAND1, CEP78, EIF2B1, MINK1, RBBP6, ZNF384, SRP9, DHX40, RPL7, NOP58, SEC24C, RPS10, IFT140, MTMR3, BOLA2, SLC4A1AP, CHD4, EXOC6, COPB1, BAIAP2L1, HNRNPK, SERPINB3, RAD23B, MICU1, ALMS1, EXOSC5, NDUFS2, RAB3GAP1, L3MBTL2, PHB2, PSMA2, STOML2, ABHD4, STIP1, CCHCR1, HSPA9, BRIX1, VPS33B, PRPF19, OTUD4, NT5DC2, TBKBP1, MACROH2A1, EFTUD2, BYSL, VPS13B, ZNF787, DCAKD, PSMD4, ERLIN2, METTL2A, WHRN, EDC4, PSMD2, MAP4K4, ZNF250, KRT77, GAPDH, ORMDL3, RPS16, CAD, REPIN1, LRBA, TASOR, JPH1, PCNT, ERO1A, SIN3A, EHBP1, SEPTIN7, ATP6V1G1, MGA, SMARCD1, ZNF48, YWHAH, DHX15, CSTB, POLR1D, NIPSNAP2, DYNC2I2, CTTNBP2NL, RPS27L, AP3D1, CEP170, SF3A2, SCYL2, TAF12, SFPQ, CDC5L, GDI1, IDH2, MPO, TMOD3, PABPN1, EMC2, POP1, PSMD13, EIF4G1, SF3B3, MIOS, ZMYM3, PHKB, TUBB4B, NPM3, RBM10, SNX9, XRCC5, NEK9, THOC3, EIF3A, SRBD1, MDC1, CCDC124, VAPB, RPL34, RPS20, AMOT, ZNF574, PFDN6, WIPF1, FOXK2, RPL24, RPL30, FN1, CD2BP2, DDX50, RPL18A, SLC25A5, NUDT16L1, TAF2, MCM6, POLR2H, PSMD3, CPOX, CFAP54, PPM1B, DBN1, MCCC2, RBM26, PPIL2, DDX20, CLTA, MYO5B, EPB41, JUP, DDX55, PDHB, RAPGEF6, OGT, PLG, NCAPD3, RPS18, RBP7, INO80C, TIMCC, COPG1, GSN, PELP1, TCP1, PPA2, PRPF8, MSANTD7, PI4KA, UPF1, HM13, LTF, LTN1, HSP90AA1, AHCYL2, DDX47, HAGH, HAUS6, VAC14, FECH, MARS1, KPNA2, CDC42BPA, HNRNPH3, ZNF768, KRT2, DDX5, DHX29, ZFYVE16, RBM39, PSMC2, ZNF629, RIOX2, SMC4, PDP1, AHCY, CDC42EP1, KRT8, ZNF689, AHCTF1, MACROH2A2, ARHGAP12, CDKN2A, HDX, TRIM28, HNRNPA2B1, RPL35A, HSP90AB1, SRSF7, MIPOL1, KCTD12, DNAJA1, GNAS, ERC1, FAU, DSC1, EIF2B5, SEPTIN11, SNRNP200, TAF6, ADSL, CCT5, DOCK8, NUCLEOLIN, RPS8, SUMF1, LDHA, RRBP1, MTHFD1, SS18L1, GEMIN7, GID8, EIF3D, HSPA8, LARP1, TOR2A, GOSR1, PCNP, BLM, RBM5, CSDE1, RPS29, DENR, MAP4, SRCAP, CDK1, G3BP1, EIF6, KANSL3, NAT10, TPR, FKBP15, NACA, USP7, ZNF687, EIF2B4, NEDD8-MDP1, EMD, TJP1, HSPA5, CCDC47, FBXW8, RANBP2, P3H1, EXOSC4, PRDX2, CDC7, ZMYND8, KIF14, THRAP3, JPT2, TFAM, PWP1, EWSR1, POLR1H, RCN2, NCAPD2, RRP1, AMY2A, EDRF1, GSDMD, PRPSAP1, TTR, LONP1, MAPKAP1, ZNF121, PABPC4, EIF3C, GTF3C5, UCHL5, PAF1, TFIP11, ATP5PD, SRRM2, TRMT1, CLTC, PDPK1, MPG, ACOT9, LMNB2, RBFOX2, ARHGEF2, SF3A3, ALYREF, RAB14, NEMF, RNF214, BOD1L1, SPINDOC, CRKL, UBR5, YPEL5, NDUFS7, SRSF6, RICTOR, C11orf98, OSGEP, ARL6IP4, DCTN1, SMARCB1, BMS1, ATP6V1B1, AGL, NOP53, MYC, SLTM, MAGOHB, RPSA, WDR36, ATG2B, CCDC137, MTDH, SENP1, GEMIN2, MIF, FOXC1, CCAR2, LRCH4, MPRIP, NDUFB4, PTMA, DHX30, LYAR, SPIN1, GTF3C3, HNRNPC, MTR, ZNF462, AP2M1, AASDHPPT, PTS, MAP7D3, CCT2, NOC2L, ZNF593, BRD2, KMT2A, RFC4, UBTF, NSD2, TXLNG, THAP4, TRIP11, PRKRA, RANGAP1, DNAJA2, COPZ1, ACTN4, SPAG5, NDUFA5, INTS7, RARS1, CHD3, NAP1L4, RBM3, SRPK2, GTPBP4, SARNP, TFDP1, SETD2, TPM3, NDUFAF3, TUFM, MYO5A, RPS17, GATAD2A, ZNRD2, RPL31, BAG2, DCAF7, AMD1, CSK, ARCN1, CEP43, CIP2A, TRMT1L, PDS5B, TRAF2, CLASP2, IMPDH2, KHSRP, PSMB4, AK2, MEA1, LRPPRC, PSMD7, XRN2, RPL27A, SH3GL1, RPRD2, EIF4A3, NUP205, KIF2A, CUL4B, TIMM8B, MYH9, HSPA4, RNPS1, P4HA1, PPHLN1, FIP1L1, TAF9, SEPTIN2, DYNLRB2, DSP, ZFR, TRIOBP, COL1A2, CHD1, CNOT1, SHTN1, UCHL1, PDRG1, KRT6A, CPSF3, SYMPK, RPS2, RFC1, PCBP1, MRPL11, IARS2, MTA2, TXNDC5, ASCC2, VWA8, PLEKHH2, LTV1, PCMT1, EBNA1BP2, DYNC1H1, CPSF1, PRPF4, RALY, KDM1A, ATP1A1, RPLP1, NSF, MLLT11, RRP1B, FARSA, EEF1B2, PGRMC1, COL4A1, ANP32A, HADHA, RPN2, ZNF24, PHAX, RBBP7, RPL27, DDX10, PSMC4, PTBP1, MATR3, IPO9, RCC1, LUC7L2, PIP5K1A, POLDIP2, MAP1B, FBXO31, COL1A1, NKAP, MORF4L2, PSMB5, ZC3HAV1, ECSIT, MEPCE, PRPF38A, CCDC8, POTEE, SEC23IP, PYCR1, KPLCE, MAZ, HSPB1, PHGDH, MRPS2, CCDC86, BNC2, RPL36A, BUB1B, NEDD1, KAT7, SELENOO, TSC2, QARS1, SMC2, GNAI3, SDAD1, KRT5, DARS1, NSUN2, NUP214, CDK5, TUT7, RPS4X, DSTN, IGF2BP1, BCKDK, SAP130, RACGAP1, NAA15, ATXN2, RBM15, EXOSC8, KIF5B, RB1CC1, SLK, THUMPD1, GOLGA2, RPL28, ACAT1, DHX8, LRCH2, PHKG2, TNRC6B, MCM4, PHKA2, NGLY1, MED1, CCT7, SAMHD1, DDX1, ARG1, CBS, ACAP2, CCDC88C, G3BP2, RTF2, RPA1, MLF2, ATP5F1A, GLUD1, TRIM21, HNRNPF, PPIA, GRAMD1A, TUBGCP6, APC, TOP2B, COA4, POLR2A, POLR1G, UBE2V1, SON, PXN, CSRP2, TIMM8A, PA2G4, GRPEL1, STAT3, TXNDC12, RPL11, DCTN4, CPSF7, EIF4A1, CIRBP, PMPCA, AKAP9, PRMT5, WNK1, RPL17, ARHGEF10, PHF6, EIF4B, H4C1, ZNF638, RPS6, ZCCHC7, TYK2, TBC1D15, TBL2, DDX27, ATP6V1E1, HSP90B1, DLD, ADRM1, TUBB, MCM5, TPP1, FLNB, RPS27, AGO3, JAK1, PNO1, KPNA6, ARID1A, SRSF3, CALM1, DNAJA3, COX6A1, ABHD10, NOP16, EP400, SF3B2, RLIM, ILF2, NIN, EDC3, HYOU1, SRPK1, USP39, WIZ, SND1, DSC3, RGPD6, CKB, NASP, TMEM41B, ABCF2, WDR26, GOLGB1, CSNK1E, RPS5, SEC24B, SLPI, PDCD2L, NME7, TACC3, GTF3C1, PANK2, SUPT7L, SAMD1, CASC3, KIF7, SUB1, PKM, HNRNPA1, AMOTL1, TAF4, CHTOP, SPIN3, FBL, DYNC1LI2, NFKBIL1, HPRT1, ICE2, PLPBP, EIF2A, MCRS1, EPS15, TUBG1, PAWR, CHAF1B, PIP, PYM1, CACYBP, ATP5F1B, BRD7, PES1
Column: 41586_2025_9074_MOESM5_ESM.xlsx-ΔUBL_vs_WT_UBR4-Related_to_Extended_Data_Fig_9a

Genes (718): KIF7, NUP188, CIZ1, ACAP2, TSLIG3B, BRD1, ATP5F1B, ZNF580, DAD1, XPC, CSNK1A1, DDX56, NOL8, PAF1, E2F7, ANKS1A, ARPC1A, TTC4, C1QB, ATXN2, PTOV1, DDX19A, BAZ1A, POLR3E, SEC61A1, AURKB, SUPT6H, BRD3, C12orf76, UTP25, TRRAP, CYB5B, GRSF1, SPEN, POLR1D, ZBTB9, ALDH2, NOL10, TRPS1, NVL, ATRIP, BRCC3, BUB1, BRD7, INCENP, SLIRP, HMGA1, EPRS1, ZNF579, SLC7A5, BCAS2, FARSA, COX5A, EBNA1BP2, BRD8, SRSF12, ZNF444, NOL9, MOV10, DCAF7, VAPA, MAP2K7, ZNF808, AATF, ZNF787, TMEM41B, ZNF551, MLEC, GTF3C1, PNN, CBX8, CDK5RAP2, BMS1, SF3B5, DNAJC10, NOC3L, SUMO1, ZNF598, LIN28B, CLCC1, FLG, MAP2K2, THOC3, NME4, PNO1, LEMD3, ZNF512, UVSSA, ERCC6L, OGT, TAS2R1, STAG2, MBD1, DOCK7, NOL6, COX6C, NKTR, MYBL2, ARHGAP19, RRBP1, HMGN3, CHAF1B, ZNF146, ANKHD1, DNM1L, UTP18, ADNP, PRPF38A, BUD31, NUP98, TRMT112, KIF2A, CHD1, USP36, NDC1, PIGS, POLR1B, TMEM43, UTP6, RPL22L1, L3MBTL3, USP39, WDR13, LMNB2, CSTF1, FANCD2, DNM2, SEC31A, HELLS, CWF19L1, LAS1L, TSLIG3A, DAZAP1, MECP2, KCNJ1, COPS3, SUGP2, TSG101, AMBRA1, BCR, SDHA, SBF1, ZNF48, DDX20, DUSP11, SFXN1, TADA3, HOXD11, SPAG5, TEX10, RRS1, CEP170, OTUD4, WNK1, NDUFS7, COX5B, WDR12, EHMT2, ZCCHC3, MAZ, ATAD5, CDK5, OBI1, CNOT1, PWWP3A, ASPM, ABCD3, CPSF7, NOP14, EDC3, GATAD2A, DHX36, PIAS1, IGF2R, FGB, GTF3C2, CTCF, POLQ, DACH1, SMPD4, SMARCD1, KNOP1, RNF2, SRSF9, FAM120A, DNAJB1, GLG1, CHTOP, POLR1G, GEMIN8, FATE1, SSBP4, N4BP2, IKZF5, WDR46, NOP10, TFIP11, PIAS3, SCAF11, SRPK1, STK38L, CDCA7L, ZKSCAN1, CCAR1, POP1, NT5DC2, SFSWAP, ZBTB33, GRPEL1, AKAP13, RIPOR1, ZC3H14, NHP2, CDC40, DNTTIP2, WDR3, GAPVD1, ZNF593, ZNF106, ENAH, UQCRH, UBL4A, REXO4, KATNB1, PDCD2L, MAGED1, ERLIN2, SMG7, PHF8, RREB1, NSD1, FXR1, SMARCAD1, TFAM, KRAS, ZNF687, CTNNA1, NOC2L, FOXK1, NIFK, RAE1, CHCHD3, MRPL38, IDH2, NXF1, CEP78, KRI1, CCDC88C, KDM2A, HEATR1, EED, DNAJB6, NFRKB, ZNF581, GLE1, CDCA8, GAN, RBM5, PPHLN1, TOR1AIP1, POM121C, SEC61B, ZCCHC9, TAF10, PHRF1, BAIAP2L1, HMGB3, RAD54L2, BPTF, HMGA2, PSMB4, UTP14A, SLTM, SRGAP3, PRKAA1, RAB35, ATXN10, CLASP1, MACROH2A1, GPATCH4, RBM28, UBQLN2, EDC4, BAZ2A, UQCR10, POLR2E, TUBGCP6, PUM1, RRP9, ANKRD17, ZNF362, SMC6, GTF3C3, CDK4, TPTE2, HOXA11, KPNA6, UPF1, POLR1F, CBLL1, KIF20A, CCNT1, PRKRA, MACROH2A2, ZNF318, NDUFB9, THAP11, RPF1, UIMC1, SMARCB1, CPSF1, POM121, UBTF, CENPF, WDR36, CERS2, CCDC88A, NUP37, GEMIN4, ZC3H13, EXOSC9, KCTD5, RBM22, CCDC12, PYM1, PPP1R8, ASCC1, TBC1D4, SEC11A, ZNF66, DHX29, UBR4, PMPCA, PHC1, PPFIA1, RFC4, EIF4E2, NF2, PPP1R10, LIG3, RIOK1, CHAF1A, AKAP8L, WDR5, AMD1, INTS1, MTCH2, KPNA4, NDUFA6, RRP15, TOP2B, FLYWCH1, EZH2, INTS5, SCML2, TMEM209, SQSTM1, SSBP1, HADHB, SYMPK, NIPBL, CKAP2, PLRG1, NUP58, MAP4K4, ZMYM4, RRP1, MIS18BP1, CDKN2A, DPF2, RIF1, POLR2K, SCYL2, BAZ1B, ZBTB21, CBX5, COL1A1, CLASP2, MGA, GLYR1, LRRC40, PHIP, CASC3, COPB2, URB2, PELP1, NOL7, APPL1, RNF113A, AMOT, RCL1, NOP16, SIX5, SUPT16H, EP400, NCOR1, SGO2, VAPB, ZNF17, SP3, PHKB, NUP62, ESF1, CDC7, DHX8, ZNF740, GET4, SPIN1, NUP160, CCDC137, SUPT5H, XRCC1, RBM12B, CPOX, NUP54, ISG20L2, DDX41, SDK2, CIP2A, TCF25, CUX1, SAV1, TRA2A, ZFHX3, MAGED2, WTAP, ABCF2, SRBD1, PDS5B, SMC5, TSC2, DDX52, PINX1, NKRF, DMAP1, API5, TRIP12, PBRM1, PRPF4, NUP210, ZIC2, FOXM1, NDUFV1, CNOT10, IPO9, FAM193B, UTP4, ZNF646, RLF, EGFL7, CEBPB, DDX24, ZNF516, LSM7, KIF14, NIP7, RPRD1A, MEPCE, PATZ1, RAVER1, CHAMP1, WDR74, TRA2B, VEZF1, EXOSC8, ZNF24, POLR2L, ZNF644, KIF4A, TTF2, ATAD2, SUZ12, TBC1D15, CEBPZ, RRP36, HMOX1, MUS81, FHL2, THOC1, RCC1, SURF6, EXOSC7, ARMC9, NCBP1, ZCCHC14, HIGD2A, NUP205, CCDC86, MARS1, DCAF13, CWC22, DDX51, GTF3C5, RRP8, RBM45, SPOUT1, MPHOSPH6, ARHGEF1, DDX23, PRC1, UTP15, NUP107, MTREX, TBL3, NOM1, PHF5A, MED31, CHD7, NUP155, TRIM24, MDC1, TRMT6, TBL2, PCGF6, DDX54, ITGB3BP, RUFY1, ASCC3, SPIN4, CREBBP, SRP72, ZNF384, POLR1A, PDCD11, CMAS, HMGB2, STEEP1, RBM26, RARS1, SMARCA1, WDR33, C6orf120, GEMIN6, TICRR, DDX27, DIP2B, FLII, STT3B, HMGN1, AKAP17A, MED15, BCOR, GEMIN5, SEH1L, DDRGK1, UHRF1, GNL2, DHX37, SRRT, YKT6, NDUFA8, ALDH3A2, EXOC4, CPSF2, CKAP4, IMP4, ARFIP2, ZNF22, NCLN, ARHGEF2, MORF4L2, NPAT, LCOR, AFF4, ZNF629, RBM34, RPP30, KCMF1, PSMD7, SCAF8, CCDC138, GIGYF2, GPATCH8, CETN2, NFXL1, BCAP31, SENP1, ZNF483, IMMT, TTK, ACTL6A, SP1, TELO2, HNRNPUL2, TUBGCP2, USO1, LYAR, PDS5A, UTP23, YTHDC1, KPNA3, MRTO4, C5orf24, SBSN, COL4A2, PHF3, HMGN4, ZC3H18, TJP1, LARP4, NUP85, APTX, XAB2, RBM15, TET2, NUP133, INTS7, UTP3, DDX10, PGRMC1, COX4I1, CCNK, CEP85, HSDL2, TNRC18, SLC26A1, CEBPG, NSA2, SYF2, POGZ, HPX, ZNF638, AKAP8, SATB2, BYSL, RFC3, ZC3H4, KIF22, HNRNPLL, POLR2B, ZNF460, DTL, TPX2, SPINDOC, RSF1, CPSF4, RBM19, SRSF10, WAPL, PPIG, ILK, NOL11, FSAF1, SMARCD2, YLPM1, POR, EXOSC1, CENPV, PARP2, ANAPC5, SPR, MDN1, UBE2O, LEO1, TRIM33, SCAF4, MIB1, EXOSC3, ATRX, SAP130, IK, AHCTF1, RPF2, ALKBH5, CLINT1, QARS1, IST1, PWP1, POLR2A, METAP2, PHF6, WDR82, BRD2, NCBP3, ZMYM3, ZNF280C, AQR, HAUS6, RING1, GCC1, THOC6, NOC4L, MLLT3, FYTTD1, SEC22B, SMU1, ABHD10, IVNS1ABP, ZNF512B, CHD2, BOP1, AURKA, SALL2, KIFC1, TMED10, EIF4ENIF1, PAXBP1, PSMB7, SSRP1, VPS11, FXR2, NIPSNAP3A, FLG2, BSG, DIS3, NSD2, MED1, MPHOSPH10, ARID1A, ZCCHC7, SNRNP40, RPL7L1, POLR2I, NUP50, GCFC2, LARP7, MBD3, CUL3
Column: 41586_2025_9074_MOESM5_ESM.xlsx-UBR4_arsenite-Related_to_Extended_Data_Fig_5b

Paper: PMC12286842
